Paper: PMC13710755
Gene lists read by software from the paper's tables and supplementary files (Rummagene). Names were converted to human gene symbols, whatever the organism studied; row order is not kept.

Column: 41467_2026_78066_MOESM1_ESM.pdf-14-Atom
Genes (12): BBS9 C12orf57 C2 C3 C4A C5 C6 C7 C9 PLAC8 SUPT20H TBL1XR1

Column: 41467_2026_78066_MOESM1_ESM.pdf-28-Atom
Genes (18): BBS9 C12orf57 C2 C3 C4A C5 C6 C7 C9 CD82 CKLF NUCLEOLIN PLAC8 POLR3F POLR3G POLR3H SUPT20H TBL1XR1
